Gene lists read by software from the paper's tables and supplementary files (Rummagene). Names were converted to human gene symbols, whatever the organism studied; row order is not kept.

Genes (24): ACAD10 SCARB1 FADS2 GCKR BRAP PEPD ABCA1 MLXIPL PCSK9 JMJD1C CETP ALDH2 LIPC FADS1 ABO SBNO1 APOB STARD3 LPL HNF1A HMGCR TIMD4 APOA1 APOE
Column: 12933_2016_337_MOESM1_ESM.doc-2-Table_S3_Replication_results_of_known_lipid-associated_loci_in_Korean_individuals_4

Genes (5): ACAD10 BRAP ALDH2 APP TRIM41
Column: 12933_2016_337_MOESM1_ESM.doc-5-Table_S6_Protein-protein_interactions_among_three_genes_in_12q24_12_region

Paper: PMC4736473
